Paper: PMC9293528
Source: Rummagene, which extracts columns of genes from supplementary tables. Genes are given as human symbols even where the study used another organism, and not in the table's order.

Column: DM2022-2771492.nxml--Gene
Caption: 32 target genes overrepresented in the shared DEmiRNA are listed in **Table 2**  32 target genes overrepresented in the shared DEmiRNAMAFBPSAPCDK5RAP2XISTCALD1PPP6R2APCZNF618STARD13HCCSCCT6ANPTX1BIRC5PARP1SP3BNIP3NCAM1TXNCYB5D1SCYL3WASLATN1DNAAF5SPRY2RAB14AGPAT3PPARGSIPA1L3WNT1RMND5ADYNC1H1WASHC2C
Genes (31): BIRC5 WASL CDK5RAP2 RMND5A STARD13 BNIP3 TXN SCYL3 PPARG NCAM1 PPP6R2 CALD1 WNT1 CCT6A SIPA1L3 SPRY2 PARP1 ATN1 WASHC2C NPTX1 RAB14 PSAP DYNC1H1 ZNF618 CYB5D1 SP3 MAFB AGPAT3 APC HCCS DNAAF5
